Source: Rummagene, which extracts columns of genes from supplementary tables. Genes are given as human symbols even where the study used another organism, and not in the table's order.

Genes (45): GZMH, CCL5, CD8A, IL2RB, NKG7, ITGAE, KLRK1, RASGEF1B, CD8B, AKAP5, CD226, IL18RAP, CST7, HLA-F, PDCD1, CD7, APOL3, LAP3, LCK, CD3G, HLA-B, SLA2, KLRC4, GZMB, PRF1, GBP4, MYO1G, BTN3A3, GZMA, APOL6, TNFSF13B, TMIGD2, CD244, HLA-C, LPIN2, RGN, TAP1, BTN3A1, CALHM6, UBE2L6, IL9R, IL15, CXCR6, GPR174, UBD
Column: ad-16-3-1674-s.pdf-1-Tag

Genes (45): ABCD2, HLA-E, SLC16A12, HLA-DPB1, GIMAP6, ADORA2A, PSMB9, CRTAM, KLRD1, MMAA, FASLG, TAPBPL, CASS4, CCL21, CXCR3, PTPRC, TNFSF8, RERG, CD160, TIFA, FGL2, ITGB7, GNLY, HLA-A, PTPN22, ARID5A, FGFR1OP2, KLRC1, NCF1, CCR5, ALPK1, PRG2, BTN2A2, ABI3, SAMHD1, DOK2, CD2, GIMAP4, SAP30, IFIH1, HLA-DPA1, CHI3L1, B2M, TRIM22, RSPO2
Column: ad-16-3-1674-s.pdf-2-CD247

Genes (6): NMI, ID2, PCYOX1, ELF2, CD96, LYZ
Column: ad-16-3-1674-s.pdf-3-IL12RB1

Paper: PMC12096918
